Source: Rummagene, which extracts columns of genes from supplementary tables. Genes are given as human symbols even where the study used another organism, and not in the table's order.

Genes (218): ACE2, ACVRL1, ADA, ADM, AGRP, ALCAM, AMBP, ARTN, AXIN1, AXL, AZU1, BCAN, BOC, CA5A, CADM3, CCL11, CCL15, CCL16, CCL17, CCL19, CCL20, CCL23, CCL24, CCL25, CCL28, CCL3, CCL4, CD163, CD200, CD200R1, CD244, CD38, CD4, CD40, CD5, CD6, CD84, CD93, CDCP1, CDH3, CDH5, CDH6, CEACAM8, CHI3L1, CHIT1, CLEC10A, CLEC1B, CNTN1, CNTN5, COL1A1, CPA1, CPA2, CPB1, CPM, CRTAM, CST5, CSTB, CTRC, CTSC, CTSD, CTSL, CTSS, CTSZ, CX3CL1, CXCL1, CXCL10, CXCL11, CXCL16, CXCL5, CXCL6, CXCL8, CXCL9, DCN, DDR1, DECR1, DNER, DRAXIN, EDA2R, EFNA4, EGFR, EPHB4, EPHB6, EZR, FABP2, FABP4, FAS, FLRT2, GDNF, GLO1, GRN, GZMA, HAGH, HAO1, HAVCR1, HGF, HSPG2, IDUA, IKBKG, IL10, IL13, IL16, IL18, IL2, IL36R, IL4, IL5, IL6, IL7, ITGB2, KITLG, KLK6, KYNU, LAT, LAYN, LEP, LIF, LPL, LTA, LTBR, LXN, MANF, MARCO, MATN3, MB, MDGA1, MEPE, MERTK, MMP12, MMP7, MPO, MSR1, NAAA, NBL1, NCAN, NMNAT1, NPPB, NRP2, NRTN, NTRK2, NTRK3, OSM, PAPPA, PCSK9, PGF, PGLYRP1, PI3, PLXNB1, PLXNB3, PON3, PRELP, PRSS27, PRSS8, PRTG, PRTN3, PTX3, PVR, RARRES2, REN, RETN, RGMA, RGMB, ROBO2, RSPO1, SCARA5, SCARB2, SCARF2, SCGB3A2, SELE, SELP, SERPINA12, SIGLEC1, SIRT2, SLAMF1, SLAMF7, SMOC2, SMPD1, SOD2, SORT1, SPOCK1, SPON1, SPON2, SPP1, SRC, STK4, SULT1A1, TEK, TF, TFF3, TFPI, TGM2, THBS2, THPO, TIMP4, TMPRSS5, TNF, TNFRSF10A, TNFRSF10C, TNFRSF11A, TNFRSF11B, TNFRSF12A, TNFRSF13B, TNFRSF14, TNFRSF21, TNFRSF9, TNFSF10, TNFSF11, TNFSF12, TNFSF13B, TNFSF14, TSLP, TUBGCP5, UNC5C, VEGFA, VEGFD, VSIG2, VWC2, WFIKKN1, XCL1
Column: BJD-181-733-s004.xlsx-Asana_Serum_markers_FCH_pval_FD-Gene_ID
Caption: inflammatory serum signature,26, 34 which was particularly evident at the higher doses (Figs 4a, **S2**)  Table S2 OLINK data per gene with corresponding protein in each treatment group at specific time points with significance by P‐values and false discovery rates (FDR) adjusted P‐values  Click here for additional data file

Paper: PMC6850605
